Paper: PMC9873981 (part 11 of 20)
Gene lists read by software from the paper's tables and supplementary files (Rummagene). Names were converted to human gene symbols, whatever the organism studied; row order is not kept.

Column: mmc4.xlsx-BrM_Val4-Hugo_Symbol
Genes (2147): AARS1, ABCA1, ABCA13, ABCA5, ABCA6, ABCA7, ABCA8, ABCC10, ABCC11, ABCC4, ABCC6, ABCC9, ABHD5, ABITRAM, ABO, ACAN, ACAP3, ACBD5, ACHE, ACLY, ACOT11, ACOT8, ACP1, ACSBG1, ACSF2, ACSM1, ACSM2A, ACSM5, ACSM6, ACTB, ACTG1, ACTL6B, ACTN2, ACTN3, ACTR3C, ADAM10, ADAM23, ADAM30, ADAM33, ADAMTS1, ADAMTS12, ADAMTS13, ADAMTS16, ADAMTS6, ADAMTS7, ADAMTSL1, ADAMTSL4, ADAT1, ADCY10, ADCY2, ADCY3, ADCY8, ADGRA3, ADGRE2, ADGRE5, ADGRF3, ADGRL2, ADH1A, ADM2, ADORA3, AEBP2, AFAP1, AFDN, AFF3, AGAP6, AGBL5, AGER, AGK, AGO1, AGO2, AGO3, AGRN, AGT, AK4, AKAP4, AKAP8, AKNA, AKNAD1, AKR1C1, AKT1S1, AKT2, ALAS1, ALDH18A1, ALDH2, ALDH3B1, ALDH7A1, ALDH9A1, ALG1, ALG13, ALG8, ALK, ALLC, ALOX5AP, ALOXE3, ALPG, ALPK1, ALX3, AMDHD2, AMPH, AMZ1, ANAPC5, ANGPTL6, ANK1, ANK2, ANK3, ANKEF1, ANKFY1, ANKK1, ANKLE2, ANKMY1, ANKRD13A, ANKRD17, ANKRD18B, ANKRD30A, ANKRD44, ANKS1B, ANKS3, ANKS6, ANKZF1, ANO3, ANO4, ANO6, ANTXR1, ANTXR2, ANXA10, AP1AR, AP1B1, AP3D1, AP3M2, AP5S1, AP5Z1, APC, APCDD1L, APLP2, APOBEC3D, APOBEC3F, APOM, ARAP1, ARAP2, ARFGEF1, ARFGEF3, ARHGAP18, ARHGAP31, ARHGAP9, ARHGEF10L, ARHGEF12, ARHGEF17, ARHGEF2, ARHGEF33, ARHGEF4, ARID4B, ARID5A, ARIH1, ARSB, ARSG, ASAH2, ASCC3, ASGR1, ASMTL, ASPM, ASPN, ASPRV1, ATAD2B, ATF2, ATF6, ATG16L2, ATG2A, ATG4C, ATM, ATOSA, ATP10B, ATP13A1, ATP13A5, ATP1A1, ATP1A4, ATP23, ATP2A3, ATP2C2, ATP4A, ATP4B, ATP5F1A, ATP5MJ, ATP5PO, ATP6V0A1, ATP7B, ATP8B3, ATP9A, ATP9B, ATR, ATRN, ATRX, ATXN2, ATXN7, AVL9, AXDND1, B4GALNT3, B4GALNT4, BAALC, BACC1, BACE2, BAG3, BAG6, BAHCC1, BAIAP2, BAIAP3, BANK1, BARD1, BARX1, BASP1, BAZ1A, BBS2, BCCIP, BCL6B, BCOR, BIN1, BIRC3, BIRC6, BLNK, BLTP1, BLTP2, BLTP3A, BMPR1A, BNC2, BOP1, BORA, BPIFB1, BPIFB6, BPTF, BRAF, BRCA2, BRD2, BRD4, BRD8, BRPF1, BRWD3, BSPRY, BTBD10, BTBD7, BTBD8, BTNL3, BTNL9, C10orf67, C10orf90, C11orf65, C11orf97, C12orf57, C16orf96, C19orf38, C1QTNF2, C1RL, C1orf35, C2CD2, C2CD3, C2CD4D, C2CD5, C2orf81, C3, C3orf80, C6, C6orf89, C9, CA6, CABLES2, CABP4, CACNA1A, CACNA1C, CACNA1F, CACNA1G, CACNA1H, CACNA1S, CACNA2D1, CACNA2D3, CACNA2D4, CADPS, CALY, CAMK2B, CAMSAP2, CANX, CAPN8, CARD14, CARMIL1, CARMIL2, CARMIL3, CASP1, CASP2, CAST, CATSPERD, CBFA2T2, CBLB, CBX2, CCDC110, CCDC122, CCDC14, CCDC146, CCDC154, CCDC171, CCDC178, CCDC186, CCDC28A, CCDC39, CCDC68, CCDC7, CCL25, CCL26, CCND2, CCSER1, CCSER2, CCT6B, CD109, CD163, CD164, CD1E, CD5, CD55, CD6, CD9, CD99, CDC27, CDC42EP2, CDC50B, CDC73, CDCA7L, CDH12, CDH13, CDH16, CDH17, CDH18, CDH24, CDHR1, CDK13, CDK18, CEACAM21, CELF1, CELF2, CELSR1, CELSR3, CENPF, CENPX, CEP120, CEP126, CEP43, CEP72, CEPT1, CFAP100, CFAP298, CFAP46, CFAP47, CFB, CFH, CFHR4, CFTR, CGREF1, CHAMP1, CHD5, CHD7, CHEK2, CHERP, CHI3L1, CHIT1, CHN2, CHRNA9, CHRNB4, CHST8, CHTF18, CIAO2A, CIB2, CILK1, CIMIP2C, CIRBP, CIZ1, CKAP2, CKAP5, CLASP2, CLASRP, CLCC1, CLCN2, CLCN3, CLCN7, CLEC2A, CLEC2D, CLEC5A, CLIC1, CLIC4, CLIP1, CLK1, CLK3, CLMP, CLPB, CLPTM1L, CLPX, CLRN3, CLSTN2, CLYBL, CNBD2, CNGA1, CNGA3, CNNM4, CNOT11, CNOT3, CNTNAP2, CNTNAP3, CNTNAP3B, COCH, COL11A1, COL12A1, COL17A1, COL18A1, COL21A1, COL23A1, COL24A1, COL26A1, COL27A1, COL28A1, COL4A3, COL5A1, COL5A3, COL6A3, COL7A1, COL9A1, COL9A3, COLGALT2, COPB2, CORO7, COX7A2, CPAMD8, CPLANE1, CPLANE2, CPNE8, CPS1, CPSF2, CPT1A, CR2, CRAT, CREB3L2, CREBL2, CREG1, CROCC, CRYBG1, CRYZL1, CSF3R, CSK, CSMD1, CSMD2, CSNK1G1, CSNK1G2, CSPG5, CT47B1, CTNNB1, CTSA, CTSH, CUBN, CUL7, CWC22, CWF19L2, CWH43, CX3CR1, CYB561D1, CYC1, CYFIP2, CYP21A2, CYP2A6, CYP2F1, CYP39A1, CYP3A5, CYP3A7, CYP3A7-CYP3A51P, CYP4A11, CYP4A22, CYP4F12, CYP4F8, CYREN, DAB2IP, DACH2, DAPL1, DBR1, DCAF10, DCAF12L2, DCAF8, DCAKD, DCC, DCDC2C, DCLK1, DCLK2, DCPS, DCT, DCTN5, DCTPP1, DDAH2, DDB1, DDX4, DDX50, DDX51, DDX54, DDX55, DDX60L, DENND1A, DENND2C, DEPDC1B, DGAT2, DGKB, DGKG, DGKI, DGKZ, DHDDS, DHPS, DHX16, DHX30, DHX35, DISC1, DISP3, DIXDC1, DLG4, DLGAP1, DLX4, DMAP1, DMBT1, DMD, DMP1, DMXL1, DMXL2, DNAH10, DNAH11, DNAH12, DNAH14, DNAH17, DNAH2, DNAH7, DNAH8, DNAJB6, DNAJC1, DNAJC13, DNAJC27, DNAL1, DNASE1, DNMT3A, DNPEP, DOCK10, DOCK2, DOCK4, DOCK5, DOCK6, DOCK9, DPH7, DPP10, DPP3, DPP8, DPY19L1, DRAM1, DRC1, DRC11L, DRC3, DSCAM, DSG3, DSG4, DST, DSTYK, DTD1, DTL, DUOX2, DUS4L, DUSP1, DUSP15, DUSP22, DVL2, DVL3, DYNC1I2, DYNC1LI1, DYSF, DYTN, E2F1, EBF3, ECD, ECE1, ECRG4, ECT2L, EDC3, EDC4, EEF1D, EEF1E1, EFCAB11, EFCAB13, EFCAB5, EFCAB8, EFCC1, EFNB1, EGFL8, EHBP1L1, EHMT2, EIF2AK3, EIF2B2, EIF4G2, EIF4G3, EIPR1, ELAPOR2, ELFN1, ELMO1, ELOA2, ELOF1, ELP1, ELP4, EMC1, EMC3, EML1, EML4, ENDOU, ENG, ENO1, ENPP2, EP300, EPAS1, EPB41L3, EPB41L5, EPDR1, EPHB4, EPS15L1, ERC2, ERCC3, ERCC5, ERCC6L2, ERICH6, ERP44, ESRRG, ETV4, ETV6, EXOC3, EYA1, EYS, F13B, FADS1, FAF1, FAM193A, FAM3A, FAM76B, FAM81B, FANCI, FARP1, FARP2, FARSA, FARSB, FAS, FASN, FAT1, FAT2, FAT3, FAT4, FBLN1, FBN2, FBN3, FBP2, FBXL13, FBXL20, FBXO24, FBXO38, FBXO5, FCGBP, FCGR3A, FCHO2, FCN1, FCRL3, FCRLB, FER1L5, FGD2, FGD4, FGFR4, FHAD1, FHL3, FIG4, FKBP10, FKBP15, FKBP8, FLG, FLNB, FMN2, FMNL1, FMO1, FMO3, FNBP1, FNDC3B, FNIP1, FNIP2, FOXN3, FOXRED2, FRAS1, FREM1, FRMD5, FRMPD4, FSAF1, FSD1L, FSIP2, FUCA2, FUNDC2, FYB1, FZD6, FZR1, G3BP2, GAA, GABARAPL2, GALNS, GALNT14, GALNT2, GALNT7, GALR2, GANC, GARIN5B, GAS2L3, GATAD2A, GBA1, GBF1, GBP3, GCC1, GCC2, GCK, GCLC, GCN1, GCNT2, GCSAM, GDPD2, GDPD4, GFRA4, GGA3, GGPS1, GGT1, GGTLC1, GHRHR, GIPC1, GJC3, GLA, GLDN, GLRA3, GLT6D1, GLUL, GMCL1, GMIP, GMPPB, GMPR, GNA11, GNAL, GNAT1, GNG2, GNLY, GOLGA8J, GOLGA8S, GON4L, GPAT2, GPATCH1, GPATCH2, GPATCH4, GPBP1, GPC6, GPHN, GPHRB, GPKOW, GPR101, GPR107, GPR108, GPR158, GPR179, GPR25, GPR83, GPRASP1, GPRC6A, GPS1, GPS2, GPSM1, GPT, GRAMD1B, GRAMD2A, GRAMD2B, GRIA1, GRIA4, GRK2, GRK6, GRM7, GSDMA, GSG1L, GSTM2, GSTM5, GTF2IRD2B, GTPBP1, GTPBP2, GUCY2C, GYS2, H1-1, H3C8, H4C2, H4C7, HAAO, HACE1, HADHA, HADHB, HAO1, HAS1, HAT1, HAUS6, HAX1, HBS1L, HCK, HCN2, HDLBP, HDX, HEATR5A, HECTD1, HELB, HELZ2, HEMK1, HEPH, HEPHL1, HERC2, HERC6, HEXA, HEXB, HFM1, HGD, HGF, HGSNAT, HIBCH, HIC2, HIF1A, HIGD1C, HIP1R, HIPK1, HK2, HKDC1, HLA-A, HLA-C, HLA-DMB, HLA-DQB1, HMGCS2, HMGN2, HNF4A, HNRNPA1L2, HNRNPA2B1, HNRNPCL2, HOMER2, HOPX, HOXC8, HOXD8, HPS5, HPS6, HRNR, HS1BP3, HS6ST1, HSD17B11, HSD17B7, HSP90AA1, HSP90AB1, HSP90B1, HSPA1L, HSPA4L, HSPG2, HTR1A, HTR3B, HTR3D, HUWE1, HYCC2, HYDIN, IDI1, IFIH1, IFIT3, IFITM2, IFNAR1, IFNAR2, IFNGR1, IFT172, IFT38, IFT43, IGF1R, IGF2BP1, IGSF21, IGSF9B, IKZF3, IL11RA, IL17RA, IL17RC, IL17REL, IL18BP, IL18RAP, IL1RAPL1, IL20RA, IL20RB, IL38, IL4R, IL6ST, IL7, IMMT, IMPDH2, INAVA, INCENP, ING5, INHA, INIP, INO80D, INPP5B, INPP5D, INPP5F, INSC, INSM1, INSR, INTS1, INTS2, INTU, INVS, IPO5, IPO7, IQCE, IQGAP2, IQGAP3, IRX6, ISG20L2, ISM1, IST1, ITGAE, ITGAM, ITIH5, ITPR1, ITPR2, ITPRID1, JAG1, JAKMIP2, JAKMIP3, JMY, JPH2, KALRN, KARS1, KATNAL2, KBTBD3, KCNAB2, KCNC2, KCNJ15, KCNK2, KCNK4, KCNK7, KCNMA1, KCNQ4, KCTD3, KDM2B, KDM4B, KDM4C, KDM6A, KDM7A, KDR, KHDC3L, KHDRBS2, KIAA0408, KIAA0930, KIAA1755, KIAA2013, KIF13A, KIF14, KIF16B, KIF21B, KIF22, KIF26B, KIF27, KIF2B, KIF4A, KIF7, KIR2DL1, KIR2DL3, KIR2DL4, KIR3DL1, KIR3DL2, KITLG, KLB, KLC1, KLF12, KLF9, KLHDC7B, KLHL1, KLHL12, KLHL18, KLHL23, KLHL4, KLHL8, KLK4, KMT2C, KMT2D, KMT2E, KPNA5, KRABD1, KRABD3, KRT17, KRT31, KRT33B, KRT74, KRT83, KRT86, KRTAP10-2, KRTAP10-9, KRTAP24-1, KRTAP5-10, KYAT1, L3MBTL2, LACTBL1, LAMA1, LAMA2, LAMA4, LAMB1, LAMC3, LAPTM5, LARP4B, LAT, LATS2, LCN8, LCT, LDB1, LDB2, LENG8, LEPR, LGALS12, LGALS3, LGALS4, LGR6, LGSN, LHCGR, LHX4, LIAS, LIFR, LILRA6, LIMS1, LIN7C, LINGO4, LIPG, LIPH, LIPI, LITAF, LMAN1L, LMBR1L, LMBRD1, LMF1, LMNB1, LMO2, LMO4, LMO7, LMOD3, LMTK2, LNX1, LPAR2, LPAR5, LRBA, LRCH2, LRCOL1, LRFN3, LRIG1, LRP1, LRP11, LRP1B, LRP4, LRRC18, LRRC40, LRRC43, LRRC52, LRRC9, LRRD1, LRRFIP1, LSS, LTBR, LY6G6C, LYL1, LYPD4, LYPLAL1, LYST, M1AP, MACF1, MAGEA3, MAGEA6, MAGEL2, MAGT1, MALRD1, MAML2, MAN1A1, MAN1A2, MAN1B1, MAN2A2, MAP1LC3C, MAP2K3, MAP3K20, MAP3K21, MAP3K4, MAP3K5, MAP4, MAP4K2, MAP4K3, MAP4K4, MAP7, MAP7D1, MAP7D3, MAPDA, MAPK13, MAPK15, MAPK8IP3, MAPK9, MARCO, MATCAP2, MBOAT2, MCF2L, MCF2L2, MCTP2, MDN1, MEAK7, MECR, MED12, MED13L, MED16, MEGF6, MEIG1, MERTK, MESD, METAP1D, METAP2, METRN, METTL15, METTL17, METTL23, MFSD12, MGAM, MIA2, MIB2, MICA, MICAL1, MICAL2, MICAL3, MICALL2, MICB, MICOS10, MICU3, MINAR1, MINDY3, MIS12, MIS18BP1, MKLN1, MKNK2, MKX, MLF2, MLIP, MLXIPL, MMAB, MMEL1, MMP10, MMP17, MMUT, MOGAT2, MOV10L1, MPDZ, MPHOSPH10, MPHOSPH9, MPO, MPP1, MPZL1, MR1, MRC2, MROH2A, MROH5, MRPL20, MRPL3, MRPL53, MRPS26, MRPS27, MS4A5, MSANTD1, MSH2, MSMB, MSN, MT-CO1, MT-ND1, MT-ND4, MT-ND5, MTARC1, MTCL1, MTDH, MTG1, MTHFD1L, MTIF3, MTMR10, MTMR11, MTMR2, MTMR3, MTPN, MTUS1, MTUS2, MTX1, MUC12, MUC16, MUC17, MUC19, MUC2, MUC22, MUC3A, MUC5AC, MUC5B, MUC6, MVB12A, MVD, MXRA7, MYBBP1A, MYCBP2, MYEOV, MYH1, MYH13, MYH2, MYH4, MYH6, MYH9, MYL12A, MYO15B, MYO16, MYO1F, MYO3B, MYO5A, MYO5B, MYO9A, MYO9B, MYOM1, MYOM2, MYRF, MYRIP, MYT1, MYT1L, N4BP1, NAA35, NAA60, NACC2, NALF1, NANOS3, NANS, NAPB, NBAS, NBPF1, NBPF11, NBPF12, NBPF20, NBPF9, NCAM1, NCAN, NCKAP5, NCOA3, NCOA4, NCR3LG1, NDUFB3, NDUFS1, NDUFV2, NEB, NEBL, NECTIN3, NEDD9, NEK5, NEK8, NELFE, NEMP2, NEURL1B, NEURL4, NEUROG1, NFASC, NFATC1, NFIA, NFIB, NFKB2, NFU1, NFX1, NHS, NKAIN4, NKD2, NKX1-1, NLN, NLRP4, NLRP7, NLRP8, NMT1, NMUR1, NOB1, NOBOX, NOP2, NOS2, NOTCH1, NOTCH2, NOTCH4, NPAS3, NPAT, NPC1L1, NPHP3, NPHS2, NPR1, NPR2, NR2F2, NR3C2, NRAP, NRBP2, NRF1, NRG2, NRG3, NRP1, NRXN1, NRXN3, NSMAF, NT5DC1, NTAN1, NTRK1, NUCB2, NUDT11, NUDT12, NUMA1, NUP133, NUP155, NUP205, NUP210L, NXF1, OAZ2, OBSCN, OC90, ODF2L, OGA, OGFOD2, OGG1, OPN1SW, OPN5, OR10G7, OR10H5, OR10J1, OR11G2, OR13C5, OR13J1, OR14C36, OR1L3, OR2A14, OR2G3, OR2L2, OR2L5, OR2T10, OR2Y1, OR4A16, OR4B1, OR4X1, OR56A4, OR5A2, OR5F1, OR5H15, OR6M1, OR8G5, OR9G1, ORAI1, ORM1, OS9, OSBPL5, OTOF, OTP, P3H1, P4HA1, P4HB, PABIR1, PABIR3, PACS1, PAK2, PALB2, PANK4, PAPPA2, PAPSS1, PARD3B, PARP10, PARP11, PARP9, PASD1, PATE1, PBXIP1, PCARE, PCDH18, PCDHB12, PCDHB16, PCLO, PCNT, PCNX1, PDCD11, PDCD2, PDCL3, PDE11A, PDE3A, PDE4A, PDGFRA, PDK2, PDPN, PDZRN3, PEDS1-UBE2V1, PELO, PEMT, PER2, PER3, PES1, PEX14, PF4, PFAS, PFDN1, PFKFB1, PFKFB3, PFN2, PGF, PGM2L1, PHC2, PHETA1, PHF1, PHF10, PHF20L1, PHF7, PHGDH, PHLDB2, PHTF2, PHYKPL, PI16, PIEZO1, PIGG, PIGN, PIGQ, PIGX, PIH1D2, PIK3CD, PIK3R3, PIKFYVE, PINLYP, PINX1, PIP5K1C, PITPNM1, PITPNM2, PJVK, PKD1L1, PKHD1L1, PKN2, PKN3, PKP4, PLA2G4A, PLA2G6, PLA2R1, PLAGL2, PLAU, PLB1, PLBD2, PLCB4, PLCD4, PLCG1, PLCG2, PLCZ1, PLEKHA5, PLEKHA7, PLEKHB1, PLEKHG1, PLEKHG3, PLEKHG7, PLEKHH2, PLEKHO1, PLIN3, PLIN5, PLRG1, PLXDC1, PLXNA3, PLXND1, PMVK, PNMA8A, PNPLA7, PNPT1, POLB, POLDIP3, POLG, POLQ, POLR1A, POLR3B, POLRMT, POM121, POMT1, POU2F3, POU5F1, PP2D1, PPCS, PPIL6, PPM1A, PPM1H, PPOX, PPP1R15B, PPP1R26, PPP1R3C, PPP2R5B, PPP4R2, PRAMEF12, PRC1, PRDM2, PRDX2, PRDX6, PREP, PREX2, PRIMPOL, PRKAG2, PRKAG3, PRKD2, PRKRIP1, PRLR, PRMT7, PRNP, PROKR1, PRR14L, PRR5, PRRC1, PRRC2A, PRRT3, PRSS2, PRSS56, PRTG, PRTN3, PRUNE2, PSAPL1, PSD3, PSEN2, PSG2, PSG4, PSG7, PSG8, PSG9, PSMB10, PSMC4, PSMD12, PSMG2, PSORS1C2, PTBP2, PTCD1, PTH2R, PTPN14, PTPN20, PTPN4, PTPRB, PTPRF, PTPRK, PTPRO, PTPRQ, PTTG2, PUF60, PUS7, PWP1, PWWP3B, PXDN, PYCR2, PYHIN1, PZP, QSOX1, RAB11FIP3, RAB31, RAB40C, RAC3, RAD51AP1, RAD51AP2, RAD9A, RAE1, RAET1L, RANGAP1, RAP1GDS1, RAPGEF4, RAPGEFL1, RASAL2, RASGRP2, RB1CC1, RBBP4, RBBP8NL, RBFA, RBFOX1, RBL2, RBM10, RBM15, RBM18, RBM23, RBMXL1, RBMXL3, RCAN2, RCHY1, RD3L, RDH8, RECQL, RECQL5, REG3G, REG4, RELCH, REN, REPS2, REXO1, RFX4, RFX5, RGL4, RGPD3, RGS12, RGS13, RGS18, RGS20, RGS3, RGSL1, RHAG, RHCE, RHD, RHPN2, RICTOR, RIN1, RIN2, RIN3, RIOK2, RIPK1, RIPK4, RMDN1, RMDN2, RNASE11, RNASET2, RNF112, RNF123, RNF125, RNF128, RNF133, RNF180, RNF181, RNF213, RNF31, RNF39, RNF43, RNFT2, RNH1, ROBO1, ROCK1, ROGDI, RORB, RP1, RPGRIP1, RPL15, RPL29, RPL36A, RPL7L1, RPL9, RPP14, RPP38, RPP40, RPS15, RPS3A, RPS6KA2, RPS6KB2, RPS6KL1, RRP1, RSPH4A, RSPH6A, RTCA, RTEL1, RTL3, RTP3, RTP4, RTTN, RUFY1, RUFY3, RXFP4, RYR1, RYR2, RYR3, S1PR3, SACK1E, SACS, SAG, SAGE1, SAMD11, SAR1A, SARM1, SASH1, SAXO5, SBDS, SBNO1, SCAI, SCFD2, SCGB1D2, SCN10A, SCN1B, SCNN1A, SCYL2, SDCCAG8, SDK2, SEC14L4, SEC16A, SEC23B, SEC31A, SEH1L, SEL1L2, SEL1L3, SELENBP1, SELENOF, SELENOS, SEMA3F, SEPTIN12, SERINC4, SERP1, SERPINA1, SERPINB13, SERPINE3, SETD4, SEZ6, SEZ6L2, SF3B6, SFSWAP, SFXN5, SGSM3, SH2D1B, SH2D4A, SH3BP2, SH3BP5, SH3GL2, SH3RF3, SHANK1, SHB, SHBG, SHH, SHISA2, SHPRH, SHQ1, SHROOM2, SHROOM3, SI, SIGLEC1, SIK3, SIPA1L2, SIRT5, SIVA1, SKIC2, SLAIN1, SLAMF9, SLC14A2, SLC15A5, SLC16A10, SLC16A9, SLC17A2, SLC17A7, SLC19A1, SLC1A7, SLC22A12, SLC22A17, SLC22A23, SLC24A2, SLC24A3, SLC25A12, SLC25A30, SLC26A11, SLC26A3, SLC27A3, SLC28A2, SLC29A1, SLC2A6, SLC31A2, SLC33A1, SLC35D1, SLC35D4, SLC35F2, SLC35F3, SLC37A4, SLC38A10, SLC38A12, SLC3A2, SLC41A3, SLC43A1, SLC43A3, SLC44A4, SLC44A5, SLC45A4, SLC4A2, SLC4A3, SLC4A4, SLC4A7, SLC4A9, SLC60A2, SLC67A2, SLC6A16, SLC6A17, SLC6A8, SLC7A1, SLC7A3, SLCO1B1, SLCO3A1, SLIT3, SLTM, SLX4, SLX9, SMAP1, SMARCA2, SMARCA5, SMARCAD1, SMARCB1, SMCO1, SMIM5, SMPDL3A, SMURF2, SMYD3, SNAI2, SNAPC4, SNCAIP, SNED1, SNRNP200, SNRPN, SNTG1, SNTG2, SNX10, SNX29, SNX9, SOCS7, SOHLH1, SORCS3, SORT1, SOWAHC, SOX5, SP100, SPA17, SPATA13, SPATA20, SPATA2L, SPATA31D1, SPATA46, SPDYE3, SPG7, SPHK1, SPIDR, SPINK5, SPMIP2, SPMIP5, SPNS2, SPO11, SPPL2A, SPTA1, SPTBN2, SPTLC2, SPZ1, SRA1, SRCAP, SRCIN1, SREBF1, SRGAP3, SRP68, SRPK3, SRRT, SRSF3, SRSF9, SSBP2, SSMEM1, SSR3, SSX1, ST14, STAB1, STAG1, STARD8, STAT4, STIM2, STMN3, STOML2, STOX1, STPG3, STRA8, STRIP2, STX4, STXBP5L, SUCLG2, SUGP2, SUPT3H, SURF2, SUSD2, SWI5, SYCE1, SYCE1L, SYNC, SYNE1, SYNE2, SYNPR, SYT16, TAB1, TACSTD2, TAF1A, TAF1D, TAF2, TAF6L, TAF7L, TAP1, TARS3, TAS2R14, TASP1, TBC1D22B, TBC1D28, TBC1D9B, TBCA, TBCE, TBCK, TBPL1, TBR1, TBX10, TBX2, TBXAS1, TCF19, TCIRG1, TCN2, TCTN2, TDO2, TDRD5, TDRD9, TEC, TENM1, TENM2, TET1, TEX13C, TEX13D, TEX261, TFF2, TG, TGDS, TGFBR1, TGM4, THADA, THAP9, THEM5, THOP1, THSD1, THY1, TIAM1, TICAM1, TIMM17A, TIMM29, TINAG, TLK1, TLL2, TLN1, TM2D1, TM6SF2, TM9SF3, TMEM106C, TMEM125, TMEM145, TMEM158, TMEM181, TMEM253, TMEM260, TMEM273, TMEM278, TMEM63A, TMEM63B, TMEM87B, TMEM8B, TMPRSS15, TMPRSS9, TMTC1, TMX2, TNC, TNKS2, TNN, TNNI2, TNNT3, TNPO3, TNXB, TOMM40L, TOPAZ1, TOX3, TOX4, TP53, TPCN2, TPGS2, TPO, TPP2, TPT1, TPTE, TRABD, TRAF3IP3, TRAF4, TRAPPC10, TRAPPC11, TRAPPC5, TRAPPC9, TRAT1, TRDN, TREM2, TREML1, TRHDE, TRIM32, TRIM48, TRIM49, TRIM49B, TRIM5, TRIM62, TRIM73, TRIM77, TRIOBP, TRIP12, TRO, TROAP, TRPA1, TRPC4AP, TRPM1, TRPM6, TSHR, TSHZ1, TSNAXIP1, TSPAN14, TTC13, TTC17, TTC22, TTC39A, TTC6, TTK, TTLL8, TTN, TUBB1, TUBB3, TUBGCP2, TUBGCP6, TULP3, TXNDC8, TXNRD2, TYROBP, TYW1B, UACA, UBA6, UBAP2, UBAP2L, UBASH3A, UBE2C, UBE2H, UBE3C, UBR3, UBR4, UBR5, UCP3, UFL1, UGT2B7, UGT3A1, ULK4, UNC13B, UNC13D, UNC79, UNCX, UQCRFS1, USH2A, USP26, USP28, USP5, USP6, USP8, USP9X, USPL1, UTP14A, VARS1, VASH2, VEZT, VIT, VNN2, VPS13A, VPS16, VPS33A, VPS35L, VPS36, VPS37B, VSNL1, VSTM2B, VTCN1, VWA2, VWA5B1, VWA7, WAC, WAPL, WASF2, WBP1L, WDFY3, WDFY4, WDR3, WDR33, WDR43, WDR46, WDR48, WDR59, WDR64, WDR86, WDR88, WWP1, XAB2, XKRX, XPNPEP2, XPO1, XPO5, XPO7, XPOT, XRN2, XRRA1, XYLT2, YJEFN3, ZAN, ZBTB17, ZBTB3, ZBTB35, ZBTB40, ZBTB7B, ZBTB7C, ZC2HC1A, ZC3H15, ZC3H18, ZC3H3, ZCCHC24, ZDHHC19, ZDHHC21, ZDHHC24, ZFHX3, ZFP30, ZFP57, ZFPM2, ZFR, ZHX3, ZKSCAN8, ZNF106, ZNF114, ZNF174, ZNF215, ZNF221, ZNF222, ZNF236, ZNF28, ZNF302, ZNF317, ZNF334, ZNF33A, ZNF410, ZNF416, ZNF417, ZNF431, ZNF432, ZNF468, ZNF500, ZNF506, ZNF510, ZNF521, ZNF529, ZNF552, ZNF559, ZNF561, ZNF563, ZNF568, ZNF585A, ZNF618, ZNF623, ZNF638, ZNF655, ZNF662, ZNF676, ZNF678, ZNF701, ZNF718, ZNF768, ZNF77, ZNF778, ZNF804B, ZNHIT2, ZSCAN23, ZSWIM8, ZUP1, ZZEF1
